Paper: PMC4770866
Gene lists read by software from the paper's tables and supplementary files (Rummagene). Names were converted to human gene symbols, whatever the organism studied; row order is not kept.

Column: JEV-5-29828-s002.xlsx-Unambiguous_987_Both-GS
Caption: MSC secretes at least 3 EV types each with a unique permutation of membrane lipid, protein and RNA  Click here for additional data file
Genes (958): AARS1, AASDHPPT, ABCE1, ABHD10, ABI1, ABI3BP, ABRAXAS2, ACADVL, ACAT1, ACLY, ACO2, ACOT13, ACOT7, ACTB, ACTBL2, ACTC1, ACTL6A, ACTN3, ACTN4, ACTR1A, ACTR1B, ACTR2, ACTR3, ACTR3C, ADAMTS12, ADK, ADRM1, AHCY, AHCYL2, AHSG, AIM2, AIMP2, AKR1A1, AKR1E2, AKR7A2, ALDH16A1, ALDH2, ALDH7A1, ALDH9A1, ALDOA, ALDOC, ANKFY1, ANPEP, ANXA1, ANXA11, ANXA2, ANXA3, ANXA4, ANXA5, ANXA6, AP2A1, AP2B1, AP2S1, AP3B1, AP3D1, AP3S1, APOBEC3C, APOE, APRT, ARCN1, ARF4, ARF5, ARHGAP4, ARHGDIA, ARMCX6, ARPC1A, ARPC1B, ARPC2, ARPC4, ARPC5, ARRB1, ASNS, ATIC, ATP5F1A, ATP5F1B, ATP5PO, ATP6V1E1, ATP6V1G3, ATP6V1H, ATXN10, B4GALT5, BAG2, BAZ2A, BCCIP, BDH2, BGN, BLVRA, BPHL, BRCC3, BSG, BTF3L4, BUB3, C10orf67, C1orf50, C8orf82, CAB39, CALM2, CAND1, CAP1, CAPNS1, CAPZA1, CAPZA2, CAPZB, CARD19, CARM1, CAVIN1, CAVIN2, CBLN4, CBR1, CBR3, CCAR2, CCN1, CCNI, CCT2, CCT4, CCT6A, CCT7, CD109, CD151, CD59, CD81, CD9, CDC37, CEMIP, CEP135, CEP295, CFL1, CLDN11, CLIC1, CLIC4, CLIC6, CLIP1, CLTB, CLTC, CLU, CNOT9, COL12A1, COL14A1, COL1A1, COL1A2, COL3A1, COL4A1, COL4A2, COL4A3, COL5A1, COL5A2, COL5A3, COL6A1, COL6A2, COL6A3, COMMD3, COPA, COPB1, COPB2, COPG1, COPS3, COPS4, COPS5, COPS6, COPS7B, COPS8, COPZ1, COQ6, CORO1C, COTL1, CPSF1, CPSF6, CPSF7, CRIP2, CRMP1, CRTAP, CSE1L, CSNK1A1, CSNK2A1, CSNK2A2, CSPG4, CSRP2, CST3, CTNNA2, CTNNB1, CTPS1, CTPS2, CTSC, CUL4A, CUL4B, CYFIP1, DBNL, DCHS1, DCK, DCPS, DCTN1, DCTN4, DDAH2, DDB1, DDX17, DDX21, DDX39A, DDX3X, DDX6, DECR1, DEPDC1, DHX15, DHX30, DHX36, DHX9, DIAPH1, DLG1, DNAJA1, DNAJA2, DNAJB1, DNAJB11, DNASE1L1, DNM1L, DPYSL2, DRG1, DRG2, DSP, DYNC1H1, DYNC1I2, DYNLT1, ECHS1, ECPAS, EEA1, EEF1A2, EEF1B2, EEF1E1, EEF1G, EEF2, EFCAB3, EFCAB5, EFTUD2, EHD3, EHD4, EIF2B2, EIF2B4, EIF2S1, EIF2S2, EIF2S3, EIF3A, EIF3B, EIF3C, EIF3D, EIF3F, EIF3H, EIF3I, EIF3L, EIF4A1, EIF4A3, EIF4E, EIF5, EIF6, ELP1, EMILIN1, ENG, ENO1, ENO3, EPRS1, ERP44, ESD, ESPNL, ETF1, ETFB, ETHE1, EXOSC2, EXOSC4, EXOSC5, EXOSC6, EZR, FAM20A, FARSA, FARSB, FASN, FAT1, FAT4, FBL, FBN2, FBXO22, FCHO1, FDPS, FERMT2, FHDC1, FKBP4, FLNA, FLNB, FLNC, FLT1, FN1, FRZB, FSCN1, FSTL5, FTL, FUCA2, G3BP1, G3BP2, G6PD, GAA, GANAB, GAPDHS, GART, GBA1, GDF15, GEMIN4, GEMIN5, GFPT1, GFUS, GIT1, GLA, GLB1, GLG1, GLO1, GMPPA, GMPPB, GMPS, GNA11, GNB1, GNB2, GNB4, GNPNAT1, GORASP2, GPI, GPN1, GPS1, GPX1, GRHPR, GRWD1, GSK3B, GSN, GSTO1, GSTP1, H1-1, H1-10, H1-4, H1-5, H1-6, H2AC18, H2AC21, H2AC25, H2AZ1, H3-3A, H4C1, HADH, HAS1, HAT1, HBA1, HBB, HDAC2, HDHD5, HECTD1, HECTD3, HIVEP2, HMCN1, HMGCS1, HNRNPA2B1, HNRNPA3, HNRNPAB, HNRNPCL1, HNRNPD, HNRNPDL, HNRNPF, HNRNPR, HNRNPU, HP1BP3, HPX, HRNR, HSDL2, HSP90AA1, HSP90AB1, HSP90B1, HSPA1L, HSPA2, HSPA4L, HSPA5, HSPA6, HSPA9, HSPB1, HSPD1, HSPG2, IARS1, ICAM1, IDH1, IDI1, IFIT5, IFITM2, IFRD2, IGF2R, IGFBP5, ILF2, IMPDH2, INTS3, IPO7, IPO9, IQGAP1, ITGAV, ITGB1, ITIH2, ITIH4, ITPA, KARS1, KATNAL2, KCNK1, KHDRBS1, KIF21B, KIF5A, KIF5B, KIF5C, KIFBP, KPNA1, KPNA2, KPNA3, KPNA6, KPNB1, KRT1, KRT10, KRT14, KRT19, KRT2, KRT4, KRT6B, KRT7, KRT76, KRT77, KRT8, KRT9, KYAT3, LAG3, LAMA4, LAMB1, LAMB2, LAMC1, LANCL2, LAP3, LARS1, LDHA, LDHAL6B, LDHB, LGALS1, LGALS3BP, LMNA, LOXL2, LRGUK, LRP1, LRPPRC, LRRC17, LRRC36, LRRC47, LSM12, LSS, LTBP2, LUC7L2, LYPLA1, MAB21L2, MACROH2A1, MAGOH, MAMDC2, MAP2K2, MARCKS, MARCKSL1, MAT2B, MDH1, MDH2, MDK, ME2, MEMO1, METRNL, MFAP2, MFAP4, MICAL1, MIF, MMAB, MME, MMP2, MOV10, MPST, MRI1, MRPL39, MRTO4, MSN, MSTN, MTAP, MTHFD1, MVD, MVP, MYH10, MYH14, MYH9, MYL12B, MYO15A, MYO6, MYO7B, NAA10, NACA, NACA2, NAE1, NAGK, NANS, NAP1L4, NAPA, NARS1, NCBP1, NCKAP1, NES, NHP2, NIBAN2, NID1, NMT1, NNMT, NOG, NOL11, NOL6, NOP2, NOP56, NPM1, NSMCE3, NUDT16L1, NUP37, NUP43, NUSAP1, NUTF2, OAT, OLA1, OLFML3, OSGEP, OTUB1, OXCT1, P4HA2, P4HB, PA2G4, PAFAH1B1, PAPPA, PAPSS1, PARK7, PARP1, PCBP1, PCID2, PCNA, PCOLCE, PCYT2, PDCD6IP, PDGFC, PDGFRL, PDIA3, PDIA6, PDLIM7, PDXK, PEBP1, PFAS, PFDN2, PFKL, PFKM, PFKP, PFN1, PGD, PGK2, PHF5A, PHGDH, PHRF1, PIK3CB, PKLR, PKM, PLA2G3, PLOD1, PLOD3, PLP2, PLSCR3, PLTP, POLD1, POLR1A, POLR2A, POLR2B, POLR2E, POLR2H, POP1, POP4, POP7, POTEE, POTEF, PPA1, PPAT, PPIA, PPIB, PPIH, PPIP5K1, PPM1B, PPME1, PPP1CA, PPP1CB, PPP1CC, PPP1R35, PPP2R1A, PPP2R2A, PPP2R5E, PPP4C, PPT1, PRDX1, PRDX2, PRDX3, PRDX4, PRDX6, PREP, PRKACA, PRKAG1, PRKDC, PRMT1, PRMT3, PRPF19, PRPF4, PRPF8, PRPSAP1, PSAP, PSMA2, PSMA3, PSMA4, PSMA5, PSMA7, PSMB1, PSMB10, PSMB2, PSMB3, PSMB4, PSMB5, PSMB6, PSMB7, PSMB8, PSMC1, PSMC2, PSMC4, PSMC5, PSMD1, PSMD12, PSMD13, PSMD14, PSMD3, PSMD5, PSMD6, PSMD7, PSMD8, PSME3, PSMG1, PTGES2, PTGFRN, PTPN12, PTX3, PURB, PXDN, PYGB, PYGL, PYGM, QSOX1, RAB10, RAB11A, RAB14, RAB1A, RAB1B, RAB28, RAB33B, RAB39A, RAB40C, RAB4B, RAB5C, RAB7A, RAB8A, RAC1, RAN, RANBP1, RANBP6, RARS1, RCC1, RCC2, RCL1, RECQL, RGS6, RHOA, RHOG, RNH1, RNPEPL1, RO60, RPA1, RPA2, RPF2, RPL10, RPL10A, RPL12, RPL13, RPL13A, RPL14, RPL15, RPL17, RPL18A, RPL19, RPL21, RPL22, RPL22L1, RPL24, RPL26, RPL27, RPL27A, RPL28, RPL29, RPL3, RPL30, RPL31, RPL32, RPL34, RPL35A, RPL36, RPL38, RPL3L, RPL4, RPL5, RPL7, RPL7A, RPL8, RPLP0, RPLP1, RPP30, RPS10, RPS11, RPS12, RPS13, RPS14, RPS15, RPS16, RPS17, RPS18, RPS19, RPS2, RPS20, RPS23, RPS24, RPS25, RPS26, RPS27A, RPS27L, RPS3A, RPS4X, RPS5, RPS6, RPS7, RPS8, RPS9, RPSA, RRBP1, RRM2B, RRP9, RRS1, RSU1, RTCB, RTN4, RTTN, RUVBL1, RUVBL2, S100A11, SAE1, SBDS, SCPEP1, SDC1, SDF4, SDHA, SEC13, SEC24D, SEMA3A, SEMA3C, SEMA3D, SEPTIN11, SEPTIN6, SEPTIN7, SEPTIN8, SEPTIN9, SERPINB6, SERPINE1, SERPINF1, SERPINH1, SF3A3, SF3B1, SF3B2, SF3B3, SF3B4, SF3B6, SFPQ, SFRP1, SGTA, SHMT1, SHMT2, SKIC8, SKP1, SLC1A5, SLC2A1, SLC35F6, SMARCA4, SMARCB1, SMARCC2, SMARCD2, SMARCE1, SNRNP200, SNRPA, SNRPA1, SNRPB2, SNRPD1, SNRPD2, SNRPD3, SNRPN, SNU13, SNX6, SNX9, SORD, SOS2, SPACA1, SPPL2C, SPR, SPTAN1, SPTBN1, SRM, SRP14, SRP19, SRP54, SRP72, SRP9, SRPK1, SRPX, SRPX2, SRRT, SRSF1, SRSF10, SRSF2, SRSF3, SRSF7, SSRP1, STC1, STC2, STOM, STOML3, STRBP, STRN3, SULF1, SULF2, SUPT16H, SVEP1, SYNCRIP, SYNE3, TAGLN2, TALDO1, TBCB, TBCE, TCP1, TERT, TFG, TGFB1, TGFB2, TGOLN2, THBS1, THBS2, THBS3, THG1L, THOC6, THRAP3, THY1, TIGAR, TIMP1, TIMP3, TKT, TLL2, TMEM200C, TNFRSF11B, TNFSF9, TNPO1, TPI1, TPM2, TPM4, TPP1, TPP2, TPR, TRA2A, TRAP1, TRIM25, TRIM28, TRIP11, TRIT1, TRMT1, TRMT11, TRMT112, TRMT61A, TSKU, TSPAN4, TSPAN6, TST, TTC38, TTLL12, TTYH3, TUBA1A, TUBA1B, TUBA4B, TUBA8, TUBB, TUBB1, TUBB2A, TUBB2B, TUBB3, TUBB4A, TUBB4B, TUBB6, TUBB8, TUFM, TXN, TXNL1, U2AF1, UAP1, UBA1, UBA2, UBA3, UBE2M, UBE2NL, UBE2V2, UBE3A, UBR4, UCHL1, UFL1, UGDH, URB2, USP14, USP5, USP9X, UXS1, VAPA, VASP, VAT1, VAT1L, VBP1, VCL, VCP, VCPIP1, VIM, VPS25, VPS26B, VPS29, VTA1, VTN, WARS1, WDR18, WDR26, WDR77, WDR82, WNT16, WNT5A, XPNPEP1, XPNPEP3, XPO1, XPO5, XPO7, XPOT, XRCC5, XRCC6, YES1, YRDC, YWHAE, YWHAH, YWHAQ, YWHAZ, ZC3HAV1L

Column: JEV-5-29828-s002.xlsx-Exclusive_819_Bound-GS
Caption: MSC secretes at least 3 EV types each with a unique permutation of membrane lipid, protein and RNA  Click here for additional data file
Genes (752): ABCB7, ABCF1, ABI2, ACO1, ACP1, ACSL4, ACSL6, ACTA2, ADAM9, ADGRE2, ADGRG4, ADRA2C, AGBL1, AGTRAP, AHNAK, AIMP1, AK1, AK2, ALCAM, ALDH18A1, AMN1, AMPD3, ANAPC4, ANAPC5, ANAPC7, ANO6, ANXA7, AP1M1, AP1S1, AP5Z1, APOA1, ARF6, ARFIP2, ARHGAP25, ARHGAP40, ARID2, ARL15, ARL2, ARL3, ARL4D, ARL6IP5, ARL8A, ARL8B, ARRDC1, ASAP2, ATAD2B, ATAD5, ATG16L2, ATL3, ATP13A2, ATP1A1, ATP1A2, ATP1B3, ATP2A1, ATP2A3, ATP2B1, ATP2B2, ATP2B3, ATP6AP2, ATP6V0D1, ATP6V1B2, ATP6V1D, ATP6V1G1, AVEN, B3GNT9, BAZ2B, BCAP31, BLM, BLMH, BPNT1, BPNT2, BRAP, BRD8, BRDT, BROX, BRS3, BRWD1, BST1, BST2, BTF3, BTG4, C2CD3, C3, C8orf74, CACNA2D1, CACYBP, CADPS, CALD1, CAP2, CAPN1, CARD11, CARMIL2, CARS1, CBX1, CC2D2A, CCDC149, CCDC175, CCDC25, CCDC27, CCDC50, CCDC57, CCSER1, CD276, CD46, CD82, CD99, CDC23, CDC27, CDC42BPB, CDCP1, CDH2, CDK3, CDO1, CDT1, CEMIP2, CENPK, CENPL, CEP164, CEP55, CHMP1A, CHMP1B, CHMP2A, CHMP2B, CHMP3, CHMP4A, CHMP4B, CHMP5, CHMP6, CIRSR, CKAP5, CLDN1, CLDND1, CLEC18C, CLNS1A, CLTA, CNDP2, CNGA2, CNOT11, CNOT7, CNP, CNRIP1, CNTNAP4, COL13A1, COL16A1, COL27A1, COL9A1, COPG2, CPNE2, CPNE3, CPNE4, CPNE8, CPNE9, CPS1, CRABP2, CRELD2, CSTF1, CTNNA3, CTNND1, CTSA, CTTNBP2, CUL1, CUL3, CUL5, CYB5B, CYB5R3, CYFIP2, CYSTM1, DCAF1, DCTD, DCTN5, DDR2, DDX3Y, DDX47, DDX50, DHX16, DHX8, DIP2B, DIP2C, DIS3, DLAT, DNAH1, DNAH5, DNAI7, DNAJA4, DNAJB4, DNAJB9, DNAJC5, DOP1B, DPF2, DPP6, DQX1, DUSP23, DYDC2, DYNC1LI1, DYNC1LI2, ECE1, EDNRA, EEF1A1, EFNB1, EFR3A, EFS, EGFR, EHBP1L1, EHD2, EIF1AY, EIF2B5, EIF4A2, EIF5AL1, EPB41, EPHA2, EPHA5, EPHA6, EPHB1, EPHB4, EPHX1, EPM2A, EPM2AIP1, ERAP2, ERCC6L, ESYT1, EVA1A, EVA1B, EXT1, EXTL2, F3, FABP3, FAHD2A, FAIM, FAM168A, FAM171A1, FAM234A, FAM3C, FANCI, FASTKD3, FAT3, FBXO41, FHIP2A, FIGNL1, FIS1, FLI1, FLII, FLOT1, FLOT2, FMN2, FMNL2, FMNL3, FN3KRP, FYN, FZD2, FZD7, GALNT2, GBP3, GDI1, GEN1, GFRA1, GID8, GIMAP2, GIPC1, GJA1, GJC1, GLMN, GLUD1, GMPR2, GNA12, GNAI1, GNAI3, GNAQ, GNAT2, GOLGA7, GOLPH3, GOLT1B, GPD2, GPHN, GPN3, GPR137B, GRIA4, GRK5, GSE1, GSPT1, GYS1, H2AC11, H2AX, H2BC18, H2BC26, HBD, HCK, HDAC1, HDLBP, HEBP1, HELLS, HERC2, HERC4, HEXA, HID1, HLA-F, HMGN2, HOATZ, HOXA9, HPS3, HRAS, HS3ST2, HSD17B10, HSD3B1, HSPA1B, IAH1, IDE, IDI2, IFT172, IGF2BP2, IGF2BP3, IGSF8, IK, IKZF2, IL37, ILK, INAFM1, INPPL1, IPO4, IRAG1, ISG15, IST1, ITCH, ITGA1, ITGA11, ITGA2, ITGA3, ITGA4, ITGA5, ITGAM, ITGB3, ITGB4, ITGB5, JUP, KANSL3, KDELR1, KIF3A, KIRREL1, KIT, KLC1, KMT2C, KPNA5, KRT15, KRT3, KRT32, KRT36, KRT6A, KRT78, KRT82, LAMP2, LAPTM4A, LATS2, LDHC, LEPROTL1, LGALS3, LHFPL2, LIN7C, LIN9, LIX1L, LOXL1, LOXL4, LPAR1, LRRC15, LRRC57, LSM4, LTA4H, LYPLAL1, LYSMD1, M6PR, MAP2K1, MAP3K20, MAP4, MAP4K4, MAPK1, MAPK4, MAPRE1, MARVELD1, MAU2, MBD3, MBLAC2, MCTS1, ME1, MED15, MED31, MED7, MFGE8, MINK1, MITD1, MMP14, MOB1B, MOB4, MPZL1, MRC2, MRGBP, MROH9, MRPL15, MRPL32, MST1, MT1M, MTREX, MVB12A, MVB12B, MX2, MYADM, MYL1, MYO1A, MYO1B, MYO1C, MYOF, NCS1, NCSTN, NDUFS3, NECTIN2, NEDD4L, NEK1, NEK10, NELFB, NFKB2, NFKBIA, NHERF2, NINJ1, NLRP13, NME1, NME1-NME2, NME3, NME4, NOA1, NOL10, NOL7, NPLOC4, NR2F6, NRAS, NRBP1, NSD3, NT5C, NT5E, NUBP2, NUCB2, NUDCD1, NUDCD2, NUP133, NUP188, ODF2, OR11H4, OR2T11, OR9A4, OTUD6A, P4HA1, PACSIN3, PAFAH1B3, PARVA, PASD1, PCBP3, PCDHGA1, PCDHGA5, PCDHGA7, PCDHGB7, PCDHGC3, PCK2, PDCD10, PDCD1LG2, PDCD4, PDCL3, PDGFRB, PEF1, PFDN5, PGLS, PGM3, PGRMC1, PGRMC2, PHF2, PHLDA3, PI4K2A, PITRM1, PLA2R1, PLCB1, PLCG1, PLCL1, PLCXD2, PLD3, PLEKHB2, PLIN3, PLK2, PLPBP, PLSCR1, PLXNB2, PM20D1, PMM1, PNP, PNPLA4, POLR1B, POLR3C, POTEJ, PPOX, PPP1R12B, PPP6C, PPRC1, PRAF2, PRC1, PRCP, PRDX5, PREX1, PRNP, PROCR, PROM1, PRPF38B, PRRC1, PRRC2C, PRSS3, PSEN1, PSMA1, PTBP1, PTGES3, PTK7, PTPN1, PTPRZ1, PTTG1IP, PVR, QSOX2, RAB12, RAB13, RAB18, RAB21, RAB23, RAB32, RAB35, RAB38, RAB4A, RAB5A, RAB5B, RAB8B, RABAC1, RABGGTA, RABIF, RAC3, RALA, RAP1A, RAP1GDS1, RAP2B, RAP2C, RAPGEF6, RBBP4, RECK, REEP5, RER1, RETREG3, RFTN1, RGS10, RHEB, RHOB, RHOC, RNF19A, RP2, RPIA, RPS6KA5, RRAGC, RRAS, RRAS2, RTEL1, RTN2, RTRAF, RUFY2, SAA1, SAP18, SCAMP3, SCAMP4, SCARB1, SCARB2, SCRN1, SDCBP2, SEC14L6, SEC22B, SEC24C, SEC61B, SEC62, SEPTIN10, SERINC1, SERINC3, SERPINI2, SF3A2, SF3B5, SGO1, SGO2, SH3BP4, SH3GL1, SH3GL2, SHISA2, SHPRH, SIRPG, SLC12A1, SLC16A3, SLC1A4, SLC29A1, SLC29A2, SLC31A1, SLC35B2, SLC38A2, SLC39A1, SLC39A14, SLC44A2, SLC52A2, SLC6A6, SLC6A8, SLC7A1, SLC7A11, SLC7A5, SMARCA1, SMC3, SMCO2, SMG1, SMIM9, SMURF1, SNAP23, SNAPIN, SNF8, SNRPF, SNTB2, SNX17, SNX18, SORCS2, SOWAHB, SPAG9, SPEN, SPNS1, SPON1, SPRR3, SPRYD7, SPTB, SQSTM1, SRC, SRI, SRPRA, STARD9, STAT4, STK17A, STMN1, STMN2, STRA6, STUB1, STX19, STX4, STX7, STXBP1, STXBP3, SUCLG2, SURF4, SV2A, SYNE1, SYNGR1, SYNGR2, SYPL1, SYT1, TAB3, TAGLN3, TANGO2, TAS2R4, TATDN2, TBC1D31, TBCD, TBR1, TCEANC, TDRD9, TFRC, THSD7B, THYN1, TIPARP, TIPRL, TM9SF2, TM9SF3, TMBIM1, TMED10, TMED2, TMED9, TMEM109, TMEM165, TMEM33, TMF1, TMSB4Y, TNFAIP2, TNFSF18, TNIK, TNRC6B, TOB2, TOLLIP, TOPBP1, TPBG, TPD52L2, TPT1, TREH, TRIM6, TRIOBP, TRIP12, TRMT2B, TRRAP, TSG101, TSPAN14, TSPAN15, TSPAN2, TSPAN3, TSPAN9, TTC29, TTC5, TTYH2, TUBG1, TXNRD1, UBAP2, UBE2L3, UBE4B, UBQLN2, UBTD2, UCHL3, UGP2, UNC45A, UNC80, UPF1, URGCP, UROD, USH2A, USP36, UXT, VAC14, VAMP2, VMAC, VPS13D, VPS18, VPS28, VPS36, VPS37B, VPS37C, VPS45, VPS4A, WASF1, WASF2, WDFY1, WDR43, WDR45, WLS, XK, YIF1A, YIF1B, YKT6, ZBTB49, ZC2HC1A, ZC2HC1C, ZC3H18, ZC3H7B, ZEB1, ZFPM1, ZNF426, ZNF469, ZNF560, ZNF81, ZYX

Column: JEV-5-29828-s002.xlsx-Exclusive_560_Unbound-GS
Caption: MSC secretes at least 3 EV types each with a unique permutation of membrane lipid, protein and RNA  Click here for additional data file
Genes (508): A2M, AARSD1, ABCA2, ABCC11, ACAD9, ACOT1, ACSM2B, ACSS2, ADAMTS7, ADISSP, ADSS1, AFTPH, AGAP1, AGAP3, AGK, AICDA, AK5, AKR1D1, AKR7L, ALDH1A2, ALDH1B1, ANKAR, ANKRD44, AP3M1, AP3S2, ARGLU1, ARHGAP21, ARHGEF1, ARMC2, ARPC4-TTLL3, ARPC5L, ASRGL1, ASTN1, ATG16L1, ATG3, ATP8B3, B2M, BABAM1, BAG6, BBS9, BEND2, BEST1, BLOC1S1, BMP1, BORCS8-MEF2B, BRIX1, C1QBP, CACNA2D3, CALCOCO2, CAMK2B, CAMSAP1, CAND2, CAPN2, CAPRIN1, CARD14, CASP3, CATSPERT, CAVIN3, CBX2, CBX3, CCDC112, CCDC191, CCDC91, CCN2, CCSER2, CD84, CD99L2, CDCA8, CDK1, CDK10, CDK13, CDK2, CDK4, CELF4, CENPF, CEP250, CEP350, CFAP68, CFAP69, CFB, CFI, CFLAR, CHCHD6, CHERP, CHL1, CHLSN, CKB, CLCN2, CLEC4A, CLOCK, CMAS, CMYA5, CNTLN, COASY, COL11A1, COL26A1, COL2A1, COL4A5, COL7A1, COL8A1, CORO1A, CORO1B, CSF1, CSF2RB, CSTB, CTSB, CTSZ, CUL2, CUL9, CYCS, CYP2A13, DCAF7, DCN, DCXR, DDX19B, DDX24, DDX39B, DDX46, DKK3, DNAAF10, DNAH9, DNAJB2, DNAJC13, DNM1, DNPH1, DOCK1, DPP9, DRC9, DYNLT3, EED, EFCC1, EIF2A, EIF5A, ELSPBP1, EML4, ERBIN, ERC1, ERC2, ESF1, EVL, EXOSC3, F7, FAAP20, FAM124B, FAM13C, FAM217A, FAU, FBLN2, FDFT1, FDXR, FGF2, FGFR1, FKBP1A, FLG2, FNTA, FRMD1, FRMPD3, FST, FSTL1, FUOM, GAR1, GAS6, GATAD2A, GBF1, GCAT, GDF2, GDPD3, GET4, GFAP, GLRX3, GOLGA1, GOLGB1, GOLM1, GRB7, GRIN2B, GRIN2D, GSK3A, GSTM5, GTF2A2, GYG1, H1-2, H2AC1, H2BC14, H2BC21, H3-7, H3C1, H3C15, HDAC3, HDGFL2, HDX, HEATR1, HEMK2, HES5, HLA-G, HMGA1, HMGA2, HMGCL, HSD17B4, HSPA1A, HSPBP1, HTT, IBTK, IFIT3, IFRD1, IGFBP3, IGL, IGLL5, IGSF10, IMMT, INPP1, ISOC2, ITM2B, KCNK13, KCTD19, KDM5B, KHDRBS2, KIAA0319L, KIAA0930, KIDINS220, KIF20B, KIF21A, KLHL5, KNTC1, KRT13, KRT16, KRT17, KRT18, KRT20, KRT6C, KRT73, KRT74, KRT81, KRT85, KTN1, L1CAM, L3HYPDH, LAMA3, LAMC3, LAMTOR2, LAMTOR3, LARP7, LCK, LCP1, LDHAL6A, LEO1, LGALS7, LGR4, LHX6, LIG1, LIMCH1, LIMS1, LIN28A, LMNB1, LMNB2, LRBA, LRP2, LRRC8E, LRRK1, LRRTM4, LRSAM1, LSM2, LUC7L, LUC7L3, MACROH2A2, MAEA, MAK, MAP1A, MBTD1, MDC1, MED22, MICAL2, MMP23B, MND1, MOCOS, MPEG1, MRPL43, MTCH1, MTERF1, MTPN, MYL3, MYL9, MYO3A, NAMPT, NAV2, NCAM1, NCOA4, NDUFS1, NEFL, NGDN, NID2, NME2, NMRAL1, NOTCH2, NPEPPS, NRG1, NRIP1, NRXN2, NUDT5, NUFIP2, NUGGC, NUMA1, NUP85, NXF1, NXN, OAF, OGA, OR52E4, OSBPL6, OTULIN, PABPC1, PAF1, PAK6, PANX1, PAOX, PCMTD2, PDE12, PDE4D, PDE6D, PFDN1, PFDN4, PHF8, PHPT1, PLAA, PLCB3, PLEKHA1, PLK5, PLOD2, PLS1, PLXNA1, PML, PODXL2, POLR1D, POLR2I, POLR2J, POMT2, PPA2, PPCS, PPFIA4, PPP2R1B, PPP2R5C, PPP2R5D, PRDM15, PRELID2, PRIM1, PRKACB, PROP1, PRPF31, PRPF40A, PRPF40B, PSAT1, PSG3, PSMB9, PSMD10, PSMD4, PSME4, PSMG3, PUF60, PURA, PUS7, PWP1, QTRT1, QTRT2, RABGGTB, RAD18, RANBP2, RASAL2, RBBP5, RBM14, RBM19, RBM25, RBSN, RCC1L, RFX4, RGPD4, RGS7, RP1L1, RPA3, RPF2, RPL37A, RPP14, RPP25, RPP40, RPS27, RPS6KA6, RPTN, RRAGA, S100A10, S100A8, S100A9, SAA4, SCFD1, SCN5A, SDC2, SEH1L, SELENOF, SEMA5A, SEMA6A, SERPINB12, SERPINC1, SERPINE3, SETX, SH3BGRL, SH3BGRL3, SHBG, SHOX2, SIPA1, SKOR2, SLAIN2, SLC12A5, SLC22A6, SLC25A23, SLC25A27, SLC27A6, SLC2A6, SLC5A4, SLIRP, SLIT2, SMARCD3, SMC1A, SMCHD1, SMN1, SMS, SMYD4, SNRNP70, SNX20, SOD1, SP9, SPARC, SPATA16, SPOCK2, SPTBN2, SRFBP1, SRGN, SRPK2, SRRM1, SRSF4, SRSF5, SSC5D, STAT3, STAU1, STIM1, SUB1, SUCO, SUPT4H1, SVOPL, SYTL5, TAF1A, TBC1D8B, TBC1D9B, TBCA, TBXT, TDRD12, TEP1, TES, TFAM, TFPI, TGFB1I1, TIAM1, TIGD1, TIMP2, TLE4, TLK1, TMEM130, TMEM214, TNFRSF11A, TOP2B, TOR1B, TOX4, TPH1, TRA2B, TRAPPC8, TRMT5, TRNT1, TRPT1, TUBG2, TUBGCP3, TWF2, TXNDC17, TXNDC5, U2SURP, UBC, UBE4A, UGGT1, UMPS, USF1, USHBP1, UTP15, VCAN, VIT, VWA5B1, WDR12, WDR4, WNT10A, WNT5B, WTAP, YLPM1, ZC3H12C, ZDBF2, ZDHHC5, ZFP28, ZNF169, ZNF195, ZNF326, ZNF649, ZNF768, ZNF808, ZNF90, ZNHIT2
